Paper: PMC8236204
Source: Rummagene, which extracts columns of genes from supplementary tables. Genes are given as human symbols even where the study used another organism, and not in the table's order.

Column: 13148_2021_1114_MOESM3_ESM.xlsx-B-cell_specific-Unnamed_7
Caption: threshold (FDR < 0.05). Detailed results are summarized in Additional file 2: Supplementary Tables S**3**  Additional file 3: Table S4. Gene Ontology enrichment based on target genes harboring CpG with cell type-specific differential methylation associated with gestational diabetes mellitus
Genes (6): ENPP3, LDLR, PTPRD, PTPRN2, SCARF1, SORL1

Column: 13148_2021_1114_MOESM3_ESM.xlsx-NK_cell_specific-Unnamed_7
Genes (99): ACTR1B, ADAT3, ADCY9, AIMP2, ATF4, BMP4, CCDC61, CCNB1, CDC27, CEP55, CETN3, CKAP2L, CNOT1, CPSF4, CRKL, CTSC, CTU2, DAXX, DBNL, DCLRE1B, DCP2, DCTN6, DDX17, DNM2, DTL, DYNC1H1, ERI1, EXOSC10, EXOSC3, EXOSC7, EXOSC8, EXOSC9, FARSA, FTSJ3, GNAI1, GTPBP4, HAUS5, HNRNPA2B1, IFT140, IMP4, INTS7, ITGA1, JTB, KARS1, MAD1L1, MADD, MAP3K10, MAP3K12, MAPK10, MAPK11, METTL1, MVB12A, NGF, NUBP2, NUDT16, OBSL1, PA2G4, PCM1, PIH1D1, PILRB, POLR2B, POLR2E, PPP2R3C, PRKACB, PRKCZ, RAPGEF1, RET, RILPL2, RIOK1, RNF19A, RPL14, RPRD1B, RPRD2, RPS24, RPS6, RPTOR, RTTN, SCLT1, SDCCAG8, SHC1, SIRT7, SKI, SLFN13, SOCS1, SOD1, SRRT, TCP1, TGFA, TGFBR2, THBS1, TRAF6, TSEN34, TTC19, UBA52, UBC, WARS1, WDR3, WDR74, XRN1

Column: 13148_2021_1114_MOESM3_ESM.xlsx-CD8_T-cell_specific-Unnamed_7
Genes (14): DSCAML1, NPTN, PCDHA1, PCDHA10, PCDHA2, PCDHA3, PCDHA4, PCDHA5, PCDHA6, PCDHA7, PCDHA8, PCDHA9, PTPRD, UNC5D
